Paper: PMC4447892
Gene lists read by software from the paper's tables and supplementary files (Rummagene). Names were converted to human gene symbols, whatever the organism studied; row order is not kept.

Column: v1.xml-Table_1-Gene; v1.xml-Table_2-Gene
Genes (6): DEFB4A, DEFB103B, S100A8, KDM6B, S100A9, S100A7
